Paper: PMC10961695
Source: Rummagene, which extracts columns of genes from supplementary tables. Genes are given as human symbols even where the study used another organism, and not in the table's order.

Column: audiolres-14-00022.nxml-Table_1-DFNB_Targeted
Genes (10): CABP2 GJB2 ILDR1 LHFPL5 MSRB3 OTOF STRC SYNE4 TMC1 TMPRSS3
